Paper: PMC12669908
Source: Rummagene, which extracts columns of genes from supplementary tables. Genes are given as human symbols even where the study used another organism, and not in the table's order.

Column: ENE-32-e70442-s001.xls-Sheet1-Unnamed_6
Genes (5): DMD, DMPK, DYSF, ETFDH, PABPN1
